Gene lists read by software from the paper's tables and supplementary files (Rummagene). Names were converted to human gene symbols, whatever the organism studied; row order is not kept.

Genes (17): CD274, IL3RA, CCR7, CD80, TNFSF18, TNFRSF14, CD276, CD86, PDCD1LG2, THBD, CD19, VTCN1, PDCD1, CD14, TNFSF4, CD70, ICOSLG
Column: 262_2021_Article_3109.nxml--Type
Caption: (Life Technologies, Eugene, OR, USA) and the antibodies and isotype controls listed in Table **1**  Antibodies used for characterization of BDC immune checkpointsLineage markersCD11cCD14CD19CD123CD141Immune checkpointsCD70CD80CD86CD197CD252CD270CD273CD274CD275CD276CD279B7-H4B7-H5Gal-9GITRLHLA-DRIsotype controlsmIgG1mIgG2bREA control (S)

Paper: PMC8614222
